Paper: PMC5383003
Source: Rummagene, which extracts columns of genes from supplementary tables. Genes are given as human symbols even where the study used another organism, and not in the table's order.

Column: cs1310699.nxml--Gene
Caption: each cDNA. PCR was carried out using primer sequences and annealing temperatures listed in **Table 1**  Primer sets used for RT-PCRGAPDHRUNX2bALPBGLAPOPNBSPOSTERIXCXCR4INTβ1VEGFPDGFACOL1A1DSPP
Genes (10): BGLAP COL1A1 CXCR4 DSPP GAPDH IBSP PDGFA RUNX2 SPP1 VEGFA
